Gene lists read by software from the paper's tables and supplementary files (Rummagene). Names were converted to human gene symbols, whatever the organism studied; row order is not kept.

Genes (8): ABCA7, ADAMTS1, APOE, BIN1, CD2AP, IQCK, SORL1, ZCWPW1
Column: v1.xml-Table_2-Gene

Paper: PMC7507858
